Source: Rummagene, which extracts columns of genes from supplementary tables. Genes are given as human symbols even where the study used another organism, and not in the table's order.

Genes (6): PDXP GPSM2 KATNAL1 LGALS1 CLCC1 SLC26A7
Column: v1.xml-Table_1-Nearest_Gene

Genes (11): CLCC1 RNF168 UBE4A ARRDC4 GFPT2 UNCX AHRR MARK1 SLC26A7 GPSM2 ADAMTSL1
Column: v1.xml-Table_2-Nearest_Gene

Paper: PMC3210910
